Paper: PMC3305989
Source: Rummagene, which extracts columns of genes from supplementary tables. Genes are given as human symbols even where the study used another organism, and not in the table's order.

Column: tp201161x3.xls-Sheet1-Unnamed_11
Caption: Click here for additional data file
Genes (5): GAD1 TOMM70 PPM1E HTR2C RGS4
